Paper: PMC12000331 (part 1 of 2)
Gene lists read by software from the paper's tables and supplementary files (Rummagene). Names were converted to human gene symbols, whatever the organism studied; row order is not kept.

Column: 44318_2025_402_MOESM1_ESM.pdf-5-Cyclin_A2
Genes (10): CDC45, E2F2, E2F4, FOXM1, HDAC1, HDAC2, ORC1, PLK1, POLD1, RAD18

Column: 44318_2025_402_MOESM3_ESM.xlsx-Genes_in_Non-canonical_pathway-List_of_2480_genes_common_between_E2F4_ChIP_and_E2F4-p53_Re-ChIP_but_not_in_Fischer_DREAM_targets_non-canonical_pathway
Genes (1743): ABCA1, ABCA12, ABCA4, ABCB6, ABCC2, ABCD3, ABCG1, ABI2, ABLIM3, ABRA, ACO1, ACOX2, ACTBL2, ACTN2, ACTR3B, ACVR1C, ACVR2A, ACVR2B, ADAM12, ADAMTS15, ADAMTS3, ADAMTS9, ADAMTSL3, ADCY1, ADCY3, ADCY8, ADGRA3, ADGRG5, ADGRG6, ADGRL1, ADGRL4, ADO, ADRB2, ADSL, ADSS2, ADTRP, AEBP2, AFAP1L2, AFG3L2, AGO1, AGPAT4, AGTPBP1, AHNAK2, AHR, AIRIM, AJAP1, AK5, AKR1D1, ALCAM, ALDH1B1, ALLC, ALOXE3, AMACR, AMTN, ANAPC5, ANAPC7, ANGPT1, ANGPTL6, ANHX, ANKEF1, ANKRD13C, ANKRD18B, ANKRD20A1, ANKRD30A, ANKRD36C, ANKRD46, ANKRD54, ANKRD9, ANXA10, ANXA2R, AP1S2, APBA1, APC, APPBP2, APRT, AQP8, AR, ARB2A, AREG, ARHGAP17, ARHGAP18, ARHGAP23, ARHGAP29, ARHGAP32, ARHGAP33, ARHGEF16, ARHGEF28, ARHGEF37, ARID5A, ARL4A, ARL5A, ARMC3, ARPC2, ARRDC4, ARSJ, ART1, ASAP1, ASAP2, ASCC3, ASPNAT, ATG4D, ATG5, ATG7, ATIC, ATOH1, ATP1B1, ATP2A2, ATP2C1, ATP5MC1, ATP6V0E2, ATP6V1G1, ATP8A2, ATP8B1, ATP9B, ATXN1L, ATXN3, ATXN7L3B, AVPI1, B3GALNT1, B3GALNT2, B3GALT1, B4GALNT2, B4GALT6, BACH1, BACH2, BAG2, BAHCC1, BAMBI, BAZ2B, BCAT1, BCKDHB, BCL11B, BCL7A, BCL7B, BCOR, BDH2, BDKRB1, BEND3, BEND4, BEND5, BET1, BICRA, BLOC1S4, BLTP1, BLTP2, BMP15, BMPER, BMPR2, BPY2B, BRAF, BRI3, BRINP3, BRK1, BRMS1L, BRPF3, BTBD3, BTG3, BZW2, C10orf105, C10orf90, C11orf65, C11orf87, C17orf75, C19orf47, C1D, C1GALT1C1, C1QL2, C1orf21, C1orf35, C20orf144, C21orf58, C4orf51, C4orf54, C6orf52, C7orf57, C8orf48, C8orf76, CA7, CABLES1, CACNA1E, CACNG3, CACNG6, CADPS2, CALHM6, CAMK2A, CAMK2D, CAMKK2, CAMSAP3, CAPZA1, CARD14, CARM1, CARMIL3, CARNMT1, CARTPT, CASP8, CASQ2, CASZ1, CAV3, CAVIN4, CBLB, CBLL1, CBX7, CCDC107, CCDC179, CCDC190, CCDC191, CCDC25, CCDC27, CCDC8, CCDC82, CCDC88A, CCDC9, CCKAR, CCL28, CCM2, CCN1, CCN4, CCND1, CCNG1, CCNH, CCNT2, CCR1, CCSER1, CCSER2, CCT4, CCT8L2, CD247, CD248, CD36, CD44, CD70, CD83, CD96, CDC50B, CDC5L, CDH1, CDH2, CDH8, CDH9, CDK14, CDK17, CDK5R1, CDON, CDS1, CDYL, CDYL2, CEBPA, CEBPD, CELF4, CENPI, CEP112, CEP128, CEP43, CFAP126, CFAP184, CFAP20DC, CFAP210, CFAP299, CFAP418, CFAP54, CFAP58, CGGBP1, CHAC1, CHAMP1, CHD2, CHD4, CHD7, CHDH, CHGB, CHID1, CHKA, CHM, CHML, CHRM3, CHRNA1, CHST3, CHSY3, CIB1, CILK1, CISD1, CITED4, CLCN4, CLDN20, CLEC3A, CLIC1, CLIP1, CLNK, CLPB, CLTCL1, CLVS1, CLXN, CMPK1, CNBD2, CNGA3, CNKSR3, CNOT10, CNOT6L, CNRIP1, CNTLN, CNTN3, CNTN5, CNTNAP2, CNTNAP3, CNTNAP3B, COBL, COG7, COL12A1, COL16A1, COL21A1, COL23A1, COL27A1, COL6A1, COL8A1, COMMD5, COMMD9, COMTD1, COPZ1, COQ2, COQ8A, COX14, COX6C, CPA3, CPA6, CPEB4, CPNE8, CRACDL, CREBBP, CRELD2, CRNN, CRTAC1, CRYAA, CSF3R, CSMD1, CSMD3, CSNK1A1, CSNK1E, CSNK1G1, CSNK1G3, CSNK2A1, CSNK2A2IP, CSNK2A3, CSPG4, CTAGE1, CTAGE15, CTBP2, CTH, CTNNA3, CTNNB1, CTNND2, CTSF, CTSO, CTU1, CUL4B, CWH43, CXCL12, CYC1, CYFIP1, CYP24A1, CYP26B1, CYSLTR2, DAAM1, DACT2, DAOA, DAP, DAPL1, DCAF10, DCAF4L2, DCAF8, DCBLD1, DCLK1, DCN, DCSTAMP, DCUN1D4, DDC, DDI2, DDX18, DDX50, DDX6, DECR1, DEFB115, DENND2B, DENND4A, DERL1, DESI2, DFFA, DGKB, DHPS, DHRS4, DHX9, DIO3, DIPK2A, DIRAS1, DLG1, DLG2, DLG5, DMAC1, DMAC2L, DMBX1, DMRTA2, DMRTB1, DNAAF6, DNAH11, DNAH14, DNAJB1, DNAJB12, DNAJC5B, DNAJC6, DNAL1, DNER, DOCK2, DOK5, DOK6, DONSON, DPF1, DPF3, DPP8, DPP9, DPY19L1, DPY19L2, DRD2, DSC3, DTNBP1, DTWD2, DUSP10, DUSP4, DUX4, DYNC1H1, DYNC1I1, DYNLRB2, EBF1, EBF2, ECE1, ECHDC1, ECHDC2, EDEM3, EDIL3, EEF1A1, EEF1AKMT1, EEF2KMT, EEPD1, EFCAB6, EFNA1, EFNA5, EFNB1, EFR3A, EGFR, EGLN3, EGR3, EHD3, EIF4A1, EIF5A2, ELAVL1, ELAVL2, ELFN2, ELK3, ELL, ELL2, ELP3, EMB, EMP2, EMSY, EN1, ENGASE, ENOPH1, ENOX1, ENOX2, ENTREP3, EPB41L2, EPB41L5, EPC2, EPHA3, EPHA4, EPHA6, EPHX1, EPHX3, EPM2A, EPOR, ERAP1, ERC2, ERCC4, EREG, ERO1B, ESM1, ESRRG, ETAA1, ETHE1, ETV1, EVI5, EXOC5, EXOC6B, F13A1, FA2H, FADD, FADS3, FAF2, FAIM, FAM117A, FAM117B, FAM124B, FAM13A, FAM151B, FAM168A, FAM170A, FAM204A, FAM219B, FAM241A, FAM53C, FAM78B, FAM81A, FAM86B2, FAM90A10, FASN, FAT3, FAT4, FBRSL1, FBXL19, FBXL5, FBXL6, FBXO11, FBXO15, FBXO17, FBXO22, FBXO33, FBXO34, FBXW11, FBXW5, FCGR2A, FCHO1, FCHSD2, FER, FEZ2, FGF13, FGF3, FGFR2, FHDC1, FHIT, FHOD3, FKBP4, FLRT1, FLRT2, FLT1, FMN1, FMN2, FMNL2, FMO4, FNDC3A, FOXB1, FOXD2, FOXD4L5, FOXI2, FOXK1, FOXK2, FOXN4, FRG2B, FRMD3, FRMD4B, FRMPD4, FRRS1, FRS2, FSCB, FSCN1, FSHR, FST, FSTL5, FTH1, FTHL17, FUBP1, FUNDC1, FURIN, FZD1, FZD3, G6PC2, GABRA2, GABRA6, GABRG1, GADD45B, GAK, GALNT2, GALNT3, GALR1, GAP43, GAPVD1, GARIN1B, GAS1, GBA3, GBE1, GCFC2, GCLM, GCNT1, GCNT4, GDAP1, GFI1, GFRA1, GHRHR, GID4, GIGYF1, GIGYF2, GJA1, GJA10, GJD4, GK, GK5, GLCCI1, GLE1, GLI2, GLI3, GLOD5, GLRX3, GLT8D2, GLYR1, GNA12, GNAI1, GNAT3, GNE, GNG2, GNG4, GNG7, GNPDA2, GOLGA1, GOLGA5, GOLGA7B, GOLM2, GON7, GPAM, GPAT3, GPATCH2L, GPBP1, GPC6, GPCPD1, GPHRB, GPR132, GPR135, GPR150, GPR157, GPR4, GPRC5B, GPX4, GRB14, GREB1L, GREM2, GRHL2, GRHL3, GRIK2, GRIP1, GRSF1, GSK3B, GTF2A1, GTF2I, GTF3C6, GUCA1C, GULP1, GXYLT1, H2AC18, H2AC19, HACL1, HACL2, HAS2, HCN2, HDGFL1, HDHD5, HECTD1, HECTD3, HEG1, HEMK2, HES1, HES3, HFM1, HIBADH, HILPDA, HIVEP3, HLA-F, HLCS, HMGN5, HMHB1, HMOX2, HNF4G, HNRNPA1L2, HNRNPLL, HOOK1, HPD, HS3ST1, HS3ST2, HS3ST3A1, HS6ST1, HSD17B10, HSPA1A, HSPA4, HSPB1, HTT, HUWE1, ICA1L, ICE1, ICOS, IER2, IER5, IER5L, IFFO2, IFNGR1, IFNGR2, IGF1R, IGFBP3, IGFBP7, IGFL3, IGLL5, IGSF1, IL1RAP, IL1RAPL1, IL33, IL6R, IL7, IMMP2L, INHBA, INKA2, INO80C, INO80D, INSIG1, INSM1, INSM2, INTU, INVS, IPO8, IQCE, IQGAP1, IQGAP2, IQSEC1, IRAK1BP1, IRF3, IRF4, IRS2, IRX4, ISOC1, ITGA2, ITGB3, ITGBL1, ITPR2, JADE2, JCAD, JMJD1C, JMJD8, JPH2, KANK1, KANK3, KANSL1L, KBTBD3, KBTBD8, KCNC1, KCNE2, KCNF1, KCNH7, KCNH8, KCNIP3, KCNK16, KCNK2, KCNK9, KCNMB1, KCNQ3, KCNRG, KCNS1, KCNS3, KCNU1, KCTD15, KCTD16, KCTD18, KCTD2, KCTD20, KCTD3, KDM4B, KDM5A, KDM8, KEAP1, KHDC1, KHDRBS2, KIAA0040, KIAA0319, KIAA0825, KIAA1328, KIF13B, KIF16B, KIF2B, KIF3C, KIF4B, KIF5B, KIFC2, KITLG, KIZ, KLF16, KLF4, KLF5, KLF9, KLHDC7A, KLHL14, KLHL29, KLHL31, KLHL35, KLHL8, KMO, KMT5C, KRABD2, KRABD5, KRAS, KREMEN1, KSR1, KSR2, KYNU, L3MBTL3, LAGE3, LAMA1, LAMA2, LAMC2, LAP3, LAPTM4A, LAT2, LCA5, LCLAT1, LEMD3, LEUTX, LGI2, LGMN, LHX4, LIMCH1, LMAN2L, LMNTD1, LNX2, LOC102723475, LOC112694756, LOC400499, LOXL2, LPAR1, LPAR2, LRCH1, LRFN5, LRGUK, LRPPRC, LRRC41, LRRC75A, LRRIQ3, LRRN2, LSM14A, LSR, LTA4H, LTBP1, LYST, MAB21L3, MAF, MAFA, MAGEC2, MAMDC2, MAMLD1, MAMSTR, MAN1C1, MAN2A1, MAN2B2, MAP1B, MAP1LC3A, MAP3K21, MAP4K4, MAPK10, MAPK11, MAPK14, MAPRE2, MARCHF1, MARCHF6, MARK1, MAST4, MATCAP2, MATR3, MAX, MBIP, MBOAT1, MBOAT2, MC1R, MC4R, MCCC2, MCEE, MCHR1, MCTP2, MCUB, MDFIC, MDGA2, ME3, MECP2, MED10, MED13, MED24, MED4, MED6, MEF2A, MEGF10, MEGF11, METAP2, METTL9, MFN2, MGAT5, MGST1, MIB1, MICALL2, MIEF2, MIF, MIGA1, MIMS2, MINK1, MKRN3, MLLT3, MLPH, MLXIP, MME, MMEL1, MMP14, MMP16, MMUT, MPC1, MPG, MPLKIP, MPPED2, MRM2, MRPL22, MRPL37, MRPL45, MRPS10, MRPS15, MRPS21, MRPS25, MRPS30, MSMO1, MSTO1, MTA3, MTCL1, MTERF1, MTERF3, MTHFD1L, MTIF3, MTM1, MTMR14, MTMR7, MTR, MTRES1, MTSS2, MUC3A, MYB, MYH15, MYH9, MYO10, MYO15B, MYO5C, MYZAP, N4BP1, NAALADL2, NAB1, NABP1, NADK, NAGA, NAMPT, NANOS2, NARS2, NAT2, NAV1, NAV3, NAXD, NBAS, NBPF1, NBPF15, NBPF8, NCBP2L, NCOA2, NCOA3, NDEL1, NDRG1, NDUFA12, NDUFAF2, NDUFB8, NDUFC1, NDUFS7, NEMP2, NEO1, NFASC, NFATC1, NFE2L3, NFIC, NFIL3, NFKB1, NFKBID, NGF, NHLRC3, NHSL1, NIBAN3, NID1, NKPD1, NKX3-2, NLK, NLRP6, NMBR, NME2, NMU, NMUR2, NOC4L, NOCT, NOP56, NOS1, NOTCH3, NPAS3, NPBWR1, NPIPB11, NPSR1, NPTX1, NR1D2, NR1H2, NR2F1, NR5A2, NRARP, NRBF2, NRBP1, NRDE2, NRG1, NRG2, NRIP3, NRSN1, NRXN3, NSD3, NSMAF, NSMCE3, NT5C1B, NT5E, NTNG1, NTNG2, NTRK2, NTSR1, NUAK2, NUDT12, NUDT16, NUDT8, NUMB, NUP214, ODR4, OGFOD1, OLA1, OPHN1, OPN5, OPTC, OR11H12, OR4D11, ORC5, ORM1, OSBP, OSR2, OTOL1, OTUD4, OTUD7A, OXA1L, OXR1, OXSR1, OXTR, P4HB, PABIR2, PABPC1, PABPC4, PACRG, PACRGL, PAF1, PAIP2, PAK4, PANK4, PAPSS1, PAQR3, PAQR5, PARD3B, PARD6B, PARD6G, PARP12, PARP6, PAWR, PAX5, PBX1, PCCB, PCDH19, PCDH7, PCK2, PCM1, PCNX1, PCSK5, PDCD4, PDCD6IP, PDE1A, PDE1C, PDE7A, PDE7B, PDGFA, PDGFB, PDGFRB, PDHA1, PDIA6, PDK3, PDLIM5, PDP1, PDSS2, PDZRN4, PEX5L, PFDN4, PGBD2, PGBD5, PGCKA1, PGPEP1L, PHAF1, PHB1, PHC3, PHF13, PHF14, PHF21B, PHF3, PHF6, PHLPP1, PHYKPL, PI4K2B, PIAS2, PID1, PIGB, PIGU, PIK3C3, PIN4, PIP4K2A, PIP4P1, PJA2, PKIA, PKN2, PKP2, PLA2G12A, PLA2G4A, PLB1, PLCB4, PLCL1, PLCXD2, PLD5, PLEKHA2, PLEKHD1, PLEKHF1, PLEKHF2, PLEKHG4B, PLK2, PLXNA1, PLXNA2, PLXNC1, PLXND1, PNPLA4, PNPT1, POLG, POLI, POLK, POLR2A, POR, POTEA, POU1F1, PPARG, PPARGC1A, PPHLN1, PPIB, PPM1E, PPP1CA, PPP1R1C, PPP1R2B, PPP2R2D, PPP4R3A, PRCD, PRDM2, PRDM5, PRDM9, PRDX4, PRELID2, PREP, PRF1, PRICKLE1, PRKCE, PRKD1, PRKG2, PRKRIP1, PRMT3, PROM2, PROS1, PRPF18, PRPF3, PRPF40A, PRPH, PRPS1, PRR15L, PRRC2B, PRRC2C, PRSS8, PRXL2A, PSAT1, PSD3, PSKH2, PSMD8, PSME4, PSMG1, PSPC1, PSTK, PTCH1, PTCHD4, PTEN, PTER, PTGER4, PTGES, PTGR3, PTMA, PTP4A2, PTPN14, PTPN6, PTPRG, PTPRJ, PTPRM, PTPRS, PTTG2, PUM3, PURA, PYDC2, QPCT, QRFPR, QSER1, QTRT1, R3HCC1L, R3HDM2, RAB18, RAB1A, RAB20, RAB29, RAB38, RAB3C, RAB7A, RABL2B, RAD51AP2, RAD52, RAD54L2, RAI14, RALBP1, RALGAPA2, RALGAPB, RALGPS2, RALYL, RANBP17, RAP1GDS1, RAPGEF1, RAPGEF5, RAPGEFL1, RAPH1, RARRES1, RASA1, RASA2, RASEF, RASGEF1A, RASGEF1B, RASIP1, RASL11A, RBBP5, RBBP8, RBBP9, RBM15B, RBM18, RBM19, RBM46, RBMS1, RBPJ, RBSN, RBX1, RCBTB2, RCCD1, RDH11, REL, RELT, REPS1, REV1, REXO1, REXO5, RGMA, RGS17, RGS2, RGS21, RGS4, RGS5, RGS6, RGS9BP, RIC8B, RIMKLA, RIOK2, RIPK2, RIPK4, RIT2, RLN2, RMDN3, RNF125, RNF130, RNF150, RNF152, RNF24, RNF8, RNH1, ROCK1, ROGDI, RPAP3, RPE, RPL3, RPLP1, RPN1, RPS16, RPS24, RPS6, RPS6KA3, RPS6KC1, RPUSD1, RSPH6A, RTCB, RTN4, RUFY1, RUMY3, RUNX1T1, RUVBL1, RXFP2, SAC3D1, SACK1A, SACK1C, SAMD4A, SAMD9, SAMTOR, SART3, SAXO5, SBF2, SCAI, SCAP, SCLY, SCN4A, SCN8A, SCN9A, SCNN1B, SCYL3, SDHAF3, SDK1, SELENOO, SEMA3C, SEMA5B, SEMA6C, SENP3, SEPHS1, SEPTIN8, SERBP1, SERGEF, SERPINA3, SETD5, SETMAR, SFMBT1, SFN, SFT2D3, SH2B2, SH2D7, SH3BP1, SH3BP4, SH3D19, SH3KBP1, SH3RF1, SHISA4, SIM1, SIM2, SIPA1, SIPA1L2, SIRT1, SKI, SLC14A2, SLC16A6, SLC16A7, SLC16A9, SLC1A2, SLC1A3, SLC22A23, SLC24A4, SLC24A5, SLC25A25, SLC25A26, SLC25A3, SLC25A37, SLC25A38, SLC28A3, SLC2A12, SLC33A2, SLC35E1, SLC36A4, SLC38A11, SLC39A10, SLC39A11, SLC39A14, SLC39A8, SLC41A3, SLC45A1, SLC45A3, SLC66A3, SLC6A15, SLC6A20, SLC71A2, SLC7A11, SLC7A2, SLC8A1, SLCO1C1, SLCO3A1, SLCO4A1, SLCO5A1, SLIT2, SLITRK1, SMAD2, SMAD7, SMARCA2, SMARCA4, SMG9, SMIM30, SMKR1, SMOX, SMS, SNAI2, SNAP25, SNAPC3, SNORC, SNRNP27, SNRNP48, SNTB1, SNTG1, SNX16, SNX7, SOCS3, SON, SORCS3, SORL1, SOX14, SOX4, SOX9, SP3, SPACA3, SPATA31A5, SPATA31D1, SPATA7, SPEF2, SPHK1, SPHKAP, SPIN1, SPIN4, SPMIP2, SPRED1, SPTAN1, SRC, SRCIN1, SRD5A3, SRGAP1, SRGAP2, SRGAP2C, SRL, SRPK2, SRRT, SSBP3, SSH2, SST, ST3GAL2, ST6GALNAC3, STAC, STARD13, STARD4, STARD6, STC1, STK24, STK3, STK40, STPG2, STRADA, STRIP2, STRN, STT3B, SUCLG2, SUDS3, SUFU, SUMO1, SUPT3H, SYCE2, SYN3, SYNE2, SYNJ2, SYNPO2, TADA2A, TAF4, TAF9B, TAFA2, TARBP1, TASOR2, TATDN1, TATDN2, TAX1BP1, TBCK, TBL1X, TBX2, TBX3, TBX4, TBX5, TC2N, TCF20, TCF25, TCF4, TCF7L2, TCFL5, TCIM, TCP11L2, TDRD15, TDRD3, TDRD5, TEAD1, TEAD2, TEAD4, TECRL, TEFM, TENM2, TENT2, TENT5A, TEX10, TEX13D, TEX48, TF, TFAP2C, TFCP2L1, TFDP2, TFG, TFPI, TGFBR1, THAP11, THOC3, TIGD5, TIMM13, TIMM29, TJAP1, TLE1, TLL1, TLR2, TM7SF3, TMC1, TMC7, TMCC3, TMEM100, TMEM106A, TMEM115, TMEM131, TMEM132D, TMEM135, TMEM164, TMEM17, TMEM170B, TMEM230, TMEM242, TMEM247, TMEM38B, TMEM65, TMEM87B, TMLHE, TMSB10, TMSB4X, TMTC1, TMTC3, TMX3, TNC, TNFRSF11B, TNFRSF19, TNFRSF21, TNFRSF6B, TNFSF8, TNIK, TOM1L1, TOX, TP53, TP53BP2, TPBG, TPK1, TPO, TPRN, TPTE, TRAP1, TRAPPC12, TRHR, TRIB1, TRIM62, TRIM7, TRMT11, TRMT2A, TRMU, TRPC1, TRPC7, TRPS1, TSHB, TSHR, TSHZ2, TSN, TSPAN9, TSPYL5, TTC13, TTC14, TTC29, TTC7B, TTL, TTLL1, TTLL11, TUBB8, TUBGCP5, TULP4, TWIST2, TXNDC16, TXNDC2, UBB, UBE2D2, UBE2E2, UBE2K, UBE2L5, UBE2N, UBE2V2, UBE2W, UBE2Z, UBE3D, UBTD2, UBTF, UCP3, UGGT2, UHRF2, UMAD1, UNC13B, UPF1, UPP1, USH2A, USP10, USP13, USP31, USP35, USP43, USP9X, UTP23, UTRN, UVSSA, VAC14, VAMP1, VANGL1, VAPA, VAPB, VASH1, VEGFC, VGLL3, VGLL4, VLDLR, VPS13B, VPS29, VPS50, VRK2, VRK3, WDFY2, WDFY4, WDR38, WDR41, WDR44, WDR7, WDR75, WDSUB1, WIPF2, WIPI1, WIPI2, WNK1, WNT6, WNT7A, WNT7B, WNT8A, WRNIP1, WWC3, WWOX, XG, XPNPEP1, XPOT, XRCC5, XYLB, XYLT1, YBX2, YIPF5, YJU2, YOD1, YRDC, YWHAQ, YWHAZ, ZBTB18, ZBTB20, ZC3H11B, ZC3H12C, ZCCHC10, ZCWPW1, ZDHHC17, ZFAND5, ZFP90, ZFPM2, ZFYVE16, ZFYVE28, ZHX2, ZNF16, ZNF217, ZNF254, ZNF256, ZNF257, ZNF32, ZNF322, ZNF324B, ZNF331, ZNF341, ZNF354C, ZNF385D, ZNF397, ZNF414, ZNF429, ZNF430, ZNF469, ZNF496, ZNF507, ZNF521, ZNF524, ZNF532, ZNF536, ZNF557, ZNF571, ZNF579, ZNF596, ZNF638, ZNF654, ZNF664-RFLNA, ZNF665, ZNF703, ZNF706, ZNF707, ZNF708, ZNF716, ZNF76, ZNF783, ZNF791, ZNF821, ZNF823, ZNF860, ZNHIT6, ZNRF1, ZNRF3, ZP4, ZSWIM2, ZSWIM9, ZXDA, ZXDC, ZYG11A

Column: 44318_2025_402_MOESM4_ESM.xlsx-common_in_all-SYMBOL
Genes (246): ACVR2B, ADAM12, AHCTF1, ALG8, ALLC, ANAPC7, ANGPTL6, ANHX, ANKMY1, ANKRD27, ANKRD54, ANXA2R, APPBP2, ARHGEF16, ARMC3, ARRDC4, ARSA, ART1, ATM, AURKB, BIRC5, BLM, BORA, BRD9, BUB1, BUB1B, C11orf65, C21orf58, CACNG5, CACNG6, CARD14, CASZ1, CBX4, CCDC34, CCNE1, CCT8L2, CDC6, CDCA3, CDCA4, CDCA5, CDH13, CDKN2D, CDT1, CEBPA, CENPF, CEP152, CEP55, CFAP184, CNBD2, CNOT6L, COQ2, CPEB2, CSHL1, CSNK1G1, CTBP2, CTF1, CTU1, CWH43, CXXC1, DCAF16, DCLK1, DCUN1D4, DDIAS, DEFB115, DEUP1, DGKD, DHX32, DIAPH3, DIPK1C, DNA2, DPEP1, EGLN3, EMB, ENGASE, FADS3, FAM24A, FANCA, FANCD2, FBXO41, FCGR2A, FDPS, FKBP4, FOXI2, FOXM1, FRG2B, GINS2, GOLGA6A, GPAM, GRIN2C, GSG1L, GTSE1, GXYLT2, H3C14, H3C15, HASPIN, HCN1, HEG1, HFM1, HGFAC, HPSE2, ISCU, JPH2, KIF14, KIF18B, KIF23, KIF2C, KIF3C, KLF16, KLHL35, KNL1, KPNA2, LGI2, LLGL1, LOC102723475, LOC102724200, LOC124903442, LOC124903767, LSMEM2, LYSMD2, MAF, MAMSTR, MAN1C1, MED13, MIS18BP1, MKI67, MND1, MRPL43, MTCL1, MYBL2, MYO15B, MYRF, NADK, NANOS2, NAXE, NDUFS7, NEK2, NFIC, NFKBID, NID1, NOCT, NOLC1, NPTX1, NRXN2, NSD2, NT5C2, NUDT15, NUP210, NYAP2, OR11H12, OR11H2, OR4C46, OR4F17, PARD6G, PDGFB, PDZRN4, PGBD2, PHAF1, PHF13, PIAS2, PLD5, PLEKHG4B, PLK1, PLPP4, PLXND1, POLG, POLQ, POTEG, POTEJ, PPM1E, PROS1, PRR15L, PTRHD1, RABL2B, RAD54L, RETREG1, REXO5, RFC3, RFC4, RGPD1, RNASEH2B, ROCK1, RRM2, RTKN2, SAC3D1, SACK1F, SAXO5, SENP3, SGO1, SHCBP1, SKI, SLC16A6, SLC4A10, SLC8A2, SLCO1C1, SNIP1, SORCS3, SOWAHB, SPAG5, SRL, SRSF1, STIL, SYCE2, TAF11L10, TAF11L3, TAF11L4, TAF11L5, TAF11L6, TAF11L7, TAF11L8, TAF11L9, TARBP1, TBX2, TBX4, TCF25, TCP11L2, THAP10, THAP8, THNSL2, TIMELESS, TK1, TMEM221, TNFRSF6B, TP53TG3F, TPO, TPTE, TRAIP, TRIM59, TUBB8, UBE2T, USP31, VPREB3, VPS9D1, WRAP53, XPNPEP1, XRCC5, YME1L1, ZBED11, ZDHHC11B, ZDHHC8, ZFPM1, ZNF331, ZNF524, ZNF664-RFLNA, ZNF688, ZNF750, ZWINT

Column: 44318_2025_402_MOESM4_ESM.xlsx-p21_and_TAD-SYMBOL
Genes (1662): A4GNT, AADACL3, ABCA7, ABCA8, ABCC11, ABCC3, ABCC4, ABCG8, ABHD10, ABHD12B, ABHD16B, ABHD17C, ABTB2, ABTB3, ACE, ACOT7, ACSF2, ACSF3, ACSL5, ACSM1, ACSM3, ACTL10, ACVR1B, ADAD2, ADAM12, ADAMTS14, ADAMTS17, ADAMTS18, ADCYAP1, ADD3, ADGRE5, ADGRG3, ADIG, ADM5, ADORA2A, ADRA2A, ADRB1, AFAP1, AFAP1L2, AGAP2, AGAP4, AGMAT, AGO4, AHCTF1, AJAP1, AK5, AKAP1, AKAP5, AKAP6, ALDH2, ALDH3A1, ALG8, ALKAL2, ALPG, ALX1, ALYREF, AMER2, AMIGO3, AMOTL2, AMY1A, AMY1B, AMY1C, AMZ2, ANKMY1, ANKRD13D, ANKRD27, ANKRD28, ANKRD33, ANKRD44, ANKRD54, ANKRD63, ANP32D, ANXA2R, AP1M1, AP3D1, AP5B1, APOBEC3H, APOH, APOL1, APPBP2, ARAP1, ARF4, ARF6, ARHGAP8, ARHGDIA, ARL16, ARMC7, ARMH1, ARMS2, ARRDC4, ARSG, ARSJ, ART1, AS3MT, ASB13, ASCC1, ASCL1, ASIC1, ASPNAT, ATAD3A, ATAD3B, ATAD5, ATL3, ATOH7, ATP12A, ATP1A3, ATP2B2, ATP2C2, ATP5ME, ATP5MK, ATP5PB, ATP5PO, ATP6V0A2, ATP6V1C2, ATP9A, ATPAF1, ATRNL1, AUNIP, AXIN2, B3GALT2, B3GALT6, B3GAT1, B3GNT2, B3GNT9, B4GALNT2, B4GALT6, BAG3, BAIAP2, BAMBI, BBIP1, BBS12, BCAS3, BCL2, BCL2L10, BEND4, BET1L, BHLHE23, BIRC5, BIVM-ERCC5, BLOC1S3, BLTP2, BMAL2, BOD1L2, BOLA2-SMG1P6, BOLA2B, BORA, BORCS7, BPIFA3, BRIP1, BRPF1, BTBD16, BTBD17, BTBD6, BTRC, BUB1, BUB1B, C10orf120, C10orf90, C11orf87, C16orf78, C16orf86, C16orf95, C17orf58, C17orf67, C18orf63, C19orf73, C1QTNF1, C1S, C1orf87, C20orf204, C21orf58, C3AR1, C3orf18, C3orf80, CA10, CA5A, CABP4, CABP5, CACHD1, CACNA1D, CACNA1H, CACNA2D2, CACNA2D3, CACNB1, CACNG1, CACNG4, CACNG5, CACNG7, CACNG8, CADM1, CALHM1, CALHM2, CALM1, CAMK2N1, CAMKV, CAMP, CANT1, CARD10, CASKIN2, CBFA2T3, CBLN2, CBR1, CBR3, CBX8, CCDC116, CCDC158, CCDC172, CCDC182, CCDC200, CCDC34, CCDC57, CCDC85B, CCL28, CCNE1, CCNO, CCT7, CD1E, CD22, CD300E, CD59, CD6, CD7, CD70, CD79B, CDC42BPB, CDC42EP4, CDC6, CDCA4, CDCA5, CDCP2, CDH13, CDH15, CDH3, CDH7, CDHR4, CDIPT, CDK10, CDK3, CDK5R2, CDK5RAP3, CDR2L, CDT1, CDX2, CEBPA, CEBPG, CELSR1, CELSR3, CENPB, CENPX, CEP112, CEP152, CEP164, CEP295NL, CEP68, CERS3, CFAP43, CFAP44, CFAP74, CFAP91, CFC1, CHAD, CHD9, CHERP, CHMP6, CHRM4, CHRNA3, CISH, CKAP2L, CLC, CLDN25, CLEC18C, CLEC4C, CLEC4G, CLIC6, CLMB, CLSTN1, CLTCL1, CMTM4, CMTM5, CNDP2, CNEP1R1, CNMD, CNNM1, CNNM2, CNNM3, CNTN6, COA7, COG1, COL17A1, COL4A1, COL6A1, COL7A1, COP1, CORO2B, COX4I1, CPAP, CPEB2, CPN1, CPNE7, CPOX, CPSF4L, CPT1B, CPXM2, CRELD1, CRTAC1, CRTAP, CRTC2, CRY2, CRYBA2, CRYBB3, CRYGA, CSH1, CSH2, CSHL1, CSNK1D, CSNK1E, CSNK1G1, CSNK2A3, CSPG5, CSRP1, CSTL1, CTCF, CTNNA3, CTSF, CTU2, CUTC, CUZD1, CWF19L1, CXCL16, CYB561, CYBA, CYBC1, CYP17A1, CYP26A1, CYP26C1, CYP27A1, CYP2C19, CYP2C9, CYP2J2, CYP2R1, CYP8B1, CYTH1, CYTIP, DAPK2, DCAF4, DCAF7, DCD, DCDC2C, DCLRE1A, DCP1A, DCST1, DCTD, DDI1, DDIAS, DDX11, DDX42, DDX50, DDX55, DEF8, DEFB126, DEMA1, DENND10, DENR, DEXI, DGCR2, DGKE, DHRS13, DHX32, DHX40, DIP2C, DIPK1C, DIS3L, DLEC1, DLL3, DLL4, DLST, DLX3, DMXL2, DNA2, DNAAF2, DNAH12, DNAH17, DNAI2, DNAJB7, DNER, DNMBP, DNMT3B, DOCK1, DOCK10, DOK6, DPAGT1, DPCD, DPF3, DPM1, DPP4, DPY19L2, DPYSL5, DRC4, DTNA, DTX1, DUS1L, DUSP13A, DUSP5, DUSP7, DYM, DYNC1H1, DYNLL1, DYNLL2, DYNLRB2, EBF4, ECE2, ECHDC3, EDN2, EDRF1, EEF2, EFCAB3, EGR2, EGR4, EIF2AK2, EIF3J, ELMOD1, ELOA2, ELOVL3, EMC3, EMC8, EME1, EMX2, ENAH, ENDOV, ENGASE, ENO2, ENTPD7, EPAS1, EPC2, EPGN, EPHB1, EPHB2, EPHX1, EPX, ERFE, ERICH3, ERLN, ERN1, ESPN, ESYT3, EVA1A, EVI5L, EVPL, EXO1, EXOC7, EXOSC6, F2RL3, F7, FAAP100, FABP1, FADS3, FADS6, FAM117A, FAM131A, FAM131C, FAM171A2, FAM174B, FAM209A, FAM20A, FAM43B, FAM89A, FAM90A1, FANCA, FANCD2, FANK1, FASN, FAT3, FBLN1, FBLN2, FBLN5, FBRSL1, FBXL15, FBXO31, FBXO33, FBXO39, FBXO46, FBXW4, FCHSD2, FCMR, FERMT3, FEV, FEZF2, FFAR4, FGF23, FGF5, FGFR2, FGR, FH, FIZ1, FLT3LG, FLVCR1, FLYWCH1, FN3K, FN3KRP, FNIP2, FOLH1, FOXA3, FOXC2, FOXD3, FOXF1, FOXL1, FOXRED2, FREM3, FRG2C, FRMD5, FTH1, FURIN, FUT6, FZD8, G6PC1, GABRA5, GALK1, GALNT1, GALR2, GAPDHS, GBF1, GC, GCFC2, GDPD1, GFI1, GFPT1, GFRA1, GGA3, GH1, GH2, GINS2, GIP, GIPC3, GIT1, GIT2, GLCE, GLIS1, GLRX2, GLS2, GNA13, GNAI2, GNAZ, GNG3, GNS, GOLGA5, GOLGA6A, GOLGA6B, GOLGA6C, GOLGA6D, GOSR2, GP1BA, GPAM, GPD1L, GPHA2, GPN2, GPR15, GPR17, GPR171, GPR25, GPR26, GPS1, GPX4, GRAMD1C, GRAMD4, GRB7, GREM2, GRHL1, GRIN2C, GRIN3B, GRK5, GRM2, GSC, GSE1, GSG1, GSG1L, GTSE1, GTSF1L, GUCD1, GUCY2D, GXYLT2, GZMB, H2AX, H3C14, H3C15, HABP2, HAMP, HAPSTR1, HASPIN, HCN2, HDAC10, HEATR1, HEATR5B, HEATR6, HELLS, HELT, HEMK1, HENMT1, HES6, HEXD, HGS, HHATL, HID1, HM13, HMX2, HMX3, HNF1A, HOXB1, HOXB2, HOXB4, HOXB5, HOXB7, HOXB8, HOXC12, HOXC9, HOXD12, HOXD9, HPGD, HPS1, HPS6, HPSE2, HRC, HS6ST1, HSBP1, HSD17B2, HSF2BP, HSF5, HSPA12A, HSPE1, HTR1F, HTRA1, IAH1, ICAM2, IDI2, IDUA, IFT54, IGBP1C, IGF2BP1, IGLL1, IGSF10, IGSF11, IGSF21, IKZF5, IL15RA, IL17C, IL17RC, IL19, IL21R, IL31RA, IL40, IL4R, IMMT, INA, INAFM2, INHBC, INO80E, INPP4A, INPP5F, INSM1, INSM2, INTS2, IPMK, IPO13, IQCF2, IQCF5, IQSEC1, IRAK2, IRAK3, IRF8, ISCU, ISM1, ISM2, ISYNA1, ITGA10, ITGA3, ITGB3, ITGB4, ITLN1, ITPRIPL1, ITPRIPL2, IVD, IZUMO4, JHY, JOSD1, JPH3, KATNAL2, KAZALD1, KCNA10, KCNA3, KCNC1, KCNE1, KCNF1, KCNG2, KCNG4, KCNH6, KCNIP2, KCNJ12, KCNJ16, KCNJ18, KCNJ2, KCNJ4, KCNJ5, KCNK12, KCNK18, KCNK4, KCNK6, KCNMB3, KCTD12, KHK, KIF14, KIF18B, KIF23, KIF2B, KIF2C, KIF9, KIRREL2, KL, KLF1, KLF12, KLF16, KLHDC4, KLHDC9, KLHL36, KLKB1, KNL1, KPLCE, KPNA2, KRABD1, KRAS, KRI1, KRT10, KRT81, KRT85, KRTAP19-2, KRTAP22-2, KRTAP23-1, KRTAP27-1, KRTAP5-7, L1TD1, L3MBTL4, LAG3, LBH, LBX1, LCAT, LCE5A, LDB1, LGALS9, LILRB3, LIMA1, LIN28A, LINGO1, LITAFD, LLGL2, LMF2, LMO3, LMTK1, LMTK3, LOC102724474, LOC107984449, LOC107984732, LOC112268458, LOC124900290, LOC124902766, LOC124902898, LOC124903442, LOC124903713, LOC124903759, LOC124904077, LOC124904792, LOC124904903, LOC124905962, LOC128031832, LOC128462377, LOC400499, LONRF2, LPAR5, LPO, LRFN5, LRIT1, LRIT3, LRP2, LRRC10, LRRC2, LRRC3, LRRC32, LRRC45, LRRC46, LRRC47, LRRC53, LRRC55, LRRC74A, LRRC75A, LSM4, LSM7, LUC7L3, LY75-CD302, LYPD6, LZTS2, MAB21L4, MACROH2A2, MAF, MAFF, MAFG, MAGI3, MAMSTR, MAN1C1, MAP1LC3A, MAP4K4, MAPK8IP1, MAPK8IP3, MAPKAPK5, MARCKSL1, MAST2, MATN3, MAZ, MBD1, MBD3, MBD3L5, MBTPS1, MCFD2, MCM2, MCOLN3, ME3, MED13, MED19, MED25, MED9, MEOX1, MESP1, METTL17, METTL2A, MEX3D, MFSD2B, MGA, MGAT5B, MIA, MICAL3, MICALL1, MICOS10, MIER2, MIS18BP1, MKI67, MLEC, MLKL, MLX, MLYCD, MMD, MMP14, MMP24, MORC1, MPO, MPV17L2, MRC2, MRGPRE, MRGPRX1, MRPL12, MRPL27, MRPL43, MRPS23, MRPS7, MSANTD7, MSH2, MT3, MT4, MTCL1, MTFMT, MTHFD2, MTHFSD, MTMR4, MUL1, MVP, MXD4, MXRA7, MYADML2, MYBL2, MYBPHL, MYCBPAP, MYF5, MYF6, MYH15, MYL3, MYL4, MYO15B, MYOZ1, MYRF, MYRIP, MZT1, NAA16, NAAA, NACA2, NADSYN1, NANOS1, NAV1, NBPF9, NCAN, NCAPH2, NCOA4, NDC1, NDRG4, NDUFAF8, NEDD1, NEDD4, NETO1, NEURL1, NFATC2, NFKB2, NFKBIA, NGFR, NID1, NID2, NINL, NKG7, NKIRAS1, NKX2-3, NKX6-1, NME2, NMT2, NNAT, NOG, NOL11, NOLC1, NOS2, NOTUM, NPB, NPHS1, NPIPA1, NPIPB12, NPIPB13, NPLOC4, NPR1, NPS, NPTXR, NR0B2, NRAP, NSMCE4A, NT5C, NT5C2, NT5DC4, NTSR2, NUAK1, NUDT15, NUDT16L1, NUF2, NUMA1, NUP210, NUP85, NUTM2D, NWD1, NXPH2, NXPH3, NYNRIN, OBSL1, OGFR, OLFML2B, OLIG1, ONECUT2, ONECUT3, OPALIN, OPN4, OPRD1, OR10K1, OR11H1, OR11H12, OR11H2, OR1D2, OR1F1, OR2AP1, OR2G3, OR3A2, OR4A16, OR4C3, OR4D2, OR4D9, OR4F17, OR4F5, OR4F6, OR4M1, OR4N2, OR51F1, OR51I2, OR51M1, OR52R1, OR56B1, OR5AR1, OR5K1, OR5K2, OR5M10, OR6C2, OR6C68, OR6N2, OR6P1, OR6X1, OR7C1, OR7D2, OR7D4, OR9G1, OSBP, OSBPL7, OSGIN1, OTX2, OVOL1, OVOL3, OXCT2, OXGR1, OXLD1, OXTR, P2RX2, P2RX5, P2RY11, P3H4, P4HB, PABPC3, PABPN1L, PACS1, PAK2, PALMD, PAOX, PAPOLG, PCGF6, PCID2, PCTP, PCYT2, PDCD2L, PDCD4, PDCD7, PDE5A, PDE6G, PDF, PDIA6, PDK2, PDPK1, PDPN, PDXK, PDZD2, PDZD8, PDZRN4, PECAM1, PEG3, PEX19, PFKFB4, PGA3, PGA4, PGAP2, PGBD5, PGLYRP1, PGP, PGS1, PHB2, PHGR1, PHLDA3, PHLPP1, PHOSPHO1, PIEZO1, PIK3R6, PIM3, PIP4K2A, PITPNC1, PITX3, PKD2L1, PKN1, PKNOX1, PLA2G12B, PLAAT5, PLCG2, PLCH1, PLEKHA1, PLEKHG5, PLEKHG7, PLEKHS1, PLET1, PLK1, PLK3, PLPP4, PLXNA1, PLXNB1, PLXND1, PMM2, PNLIP, PNMA8C, POLR2D, POMP, POTEE, POTEG, POTEH, POTEJ, POTEM, POU2AF3, POU4F2, POU5F1B, PPIH, PPM1E, PPM1J, PPP1R12B, PPP1R1A, PPP1R2, PPP1R3D, PPP1R9B, PPP2R2D, PRAC1, PRAC2, PRAMEF19, PRCD, PRCP, PRDM7, PRDM8, PRELID3B, PRF1, PRIM1, PRKAB1, PRKAR1A, PRKCA, PRKG2, PRLHR, PROK2, PRPSAP1, PRR11, PRR15L, PRR20B, PRR20D, PRR20E, PRSS23, PRSS38, PRSS41, PRSS56, PSD, PSMA5, PSMC5, PSMD12, PSMG1, PTBP1, PTF1A, PTGDR, PTPN18, PTPN6, PTPN9, PTPRCAP, PTPRE, PTPRN, PTPRR, PTPRS, PTRH2, PTRHD1, PXDN, PYCR1, QRICH2, QTRT1, R3HDM4, RAB10, RAB11FIP4, RAB11FIP5, RAB15, RAB35, RAB37, RAB3IP, RAB40B, RABEP1, RABL3, RAC3, RAP1GAP2, RAPGEF3, RARB, RASD2, RASGRF1, RASL10B, RASL12, RASSF2, RBM15B, RBM20, RBM44, RBM45, RBMXL2, RBP4, RBPMS2, RDH14, RDH8, RDX, RECQL5, RELB, RERE, RERG, REXO5, RFC3, RFNG, RFPL1, RFPL4A, RFPL4AL1, RFTN1, RFX8, RGPD1, RGPD3, RGS10, RGS9, RHBDD1, RHBDF2, RHBDL3, RHCG, RHEX, RHOH, RIMBP2, RIMS4, RIOX1, RMI2, RMP64, RNASE3, RNASEH2B, RNF111, RNF141, RNF166, RNF186, RNF19B, RNF213, RNF41, RNF43, RNF7, RNPEP, ROR1, RPAP3, RPEL1, RPRML, RPS6KL1, RPSA2, RPTOR, RPUSD1, RPUSD2, RRAS, RRAS2, RRP9, RSAD2, RSKR, RSPO1, RTKN2, RTL10, RTN4RL1, RXFP4, RYR2, S1PR4, SAC3D1, SACK1D, SAMD14, SAP30BP, SCAF11, SCAPER, SCCPDH, SCD, SCGB1C1, SCGB1D1, SCN4A, SCP2D1, SCRN2, SCRN3, SCYGR6, SDF4, SDK2, SEC11C, SEC22C, SECTM1, SELENOO, SELENOP, SEMA4G, SEMA5B, SENP3, SENP5, SERBP1, SERINC2, SERPINB13, SERPINB2, SERPINC1, SERPIND1, SFTPA2, SFXN3, SFXN4, SGCA, SGIP1, SGO1, SGPP2, SGSH, SH2D4B, SH2D5, SHCBP1, SHISA2, SHISA6, SHISA8, SHPK, SHTN1, SIGLEC7, SIGLEC8, SIGLECL1, SIRPB2, SIRT7, SIX2, SKA3, SKAP1, SKI, SLC15A5, SLC16A6, SLC16A9, SLC18A2, SLC1A2, SLC22A12, SLC22A15, SLC22A31, SLC25A28, SLC25A33, SLC26A11, SLC32A1, SLC35B1, SLC35E3, SLC35E4, SLC35F4, SLC38A10, SLC38A8, SLC39A11, SLC39A6, SLC41A2, SLC45A1, SLC47A1, SLC4A10, SLC4A8, SLC6A19, SLC6A5, SLC7A5, SLC9A5, SLCO3A1, SLF2, SLITRK1, SLK, SLPI, SMAD3, SMAD7, SMC3, SMC6, SMCHD1, SMG8, SMIM36, SMIM38, SMIM41, SMIM5, SMOC1, SMTNL2, SMURF2, SNAI3, SNAP29, SNIP1, SNN, SNX21, SNX22, SNX27, SOCS6, SOHLH2, SORCS1, SORCS3, SORT1, SOX1, SOX11, SOX15, SOX21, SOX9, SP2, SPADH, SPAG6, SPATA13, SPATA2L, SPATA3, SPATA31H1, SPDYA, SPEG, SPEN, SPG7, SPHKAP, SPIB, SPIC, SPMIP9, SPN, SPNS1, SPON1, SPP1, SPSB2, SPSB3, SPTB, SPX, SRM, SRP68, SRSF1, SSU72L2, SSU72L4, SSU72L5, ST3GAL6, ST6GALNAC2, ST8SIA6, STAB1, STAC, STK25, STRADA, STRC, STXBP4, SULT1A3, SULT1A4, SULT4A1, SUPT4H1, SUSD6, SUV39H2, SVIL, SYCE2, SYN2, SYNGR1, SYNGR2, TAF11L10, TAF11L12, TAF11L14, TAF11L3, TAF11L4, TAF11L5, TAF11L6, TAF11L7, TAF11L8, TAF5, TALDO1, TANGO6, TARBP1, TBC1D10C, TBC1D16, TBC1D3C, TBC1D3D, TBC1D3K, TBKBP1, TBX2, TBX21, TBX4, TCAP, TCF12, TCF25, TCF7L2, TCFL5, TCN2, TECPR2, TECTB, TEFM, TENT4B, TEX264, TEX29, TEX52, TFAP2E, TFF1, TFF2, THAP10, THAP8, THBD, THY1, TIAL1, TIGD3, TIMELESS, TIMM13, TK1, TLDC2, TLE3, TLK2, TLL1, TLN2, TMBIM4, TMC2, TMC8, TMDD1, TMEM100, TMEM120B, TMEM121B, TMEM132C, TMEM163, TMEM204, TMEM219, TMEM221, TMEM275, TMEM278, TMEM52, TMEM82, TMEM89, TMEM94, TMPRSS7, TNFRSF18, TNRC6C, TOPAZ1, TP53TG5, TPCN2, TPI1, TPM1, TPRA1, TPRG1L, TPTE, TRAF3, TRAIP, TRAK1, TRAPPC10, TREH, TRHDE, TRIAP1, TRIM25, TRIM28, TRIM49B, TRIM58, TRIM64B, TRIM65, TRIM72, TRMT61A, TRNP1, TRPC1, TRPM2, TSEN2, TSHR, TSPAN10, TSPAN31, TSPAN9, TSPOAP1, TSPYL6, TSR3, TSSK6, TTC22, TTC28, TTC39A, TTC39C, TTC9B, TTLL8, TUBB3, TUBB4A, TUBGCP4, TUBGCP6, TULP3, TWNK, TXNDC12, UBA7, UBALD2, UBE2O, UBXN10, UBXN7, UCN3, UGT1A3, UGT1A5, ULK2, UMODL1, UNC119B, UNC13D, UNK, UROS, USP10, USP17L11, USP17L12, USP17L13, USP17L15, USP17L17, USP17L18, USP17L19, USP17L20, USP17L21, USP17L22, USP17L27, USP17L28, USP17L29, USP17L30, USP17L5, USP29, USP31, USP34, UTP18, UTS2R, UVSSA, VAT1L, VAX1, VCF1, VILL, VMO1, VMP1, VPREB1, VPS26A, VPS9D1, VTCN1, VWA2, VWA5B2, WBP2, WDR45B, WDR53, WDR6, WDR88, WFDC1, WFDC2, WFDC8, WIPI1, WNT1, WNT3A, WNT4, WNT5A, WNT7B, WNT8B, WNT9A, WSCD2, XIRP1, XKR7, XPNPEP1, XPO4, XYLT2, YBX1, YIPF1, YIPF4, YPEL2, YTHDF2, YWHAH, YY1, ZBTB21, ZBTB45, ZC3H11B, ZC3H6, ZCCHC14, ZCCHC2, ZDHHC11B, ZDHHC17, ZDHHC22, ZDHHC5, ZDHHC7, ZFP30, ZFP69B, ZFPL1, ZFPM1, ZFR2, ZFYVE21, ZFYVE28, ZKSCAN2, ZMYND10, ZNF14, ZNF207, ZNF211, ZNF239, ZNF276, ZNF281, ZNF287, ZNF329, ZNF384, ZNF396, ZNF415, ZNF418, ZNF428, ZNF439, ZNF469, ZNF492, ZNF519, ZNF521, ZNF564, ZNF565, ZNF585A, ZNF595, ZNF606, ZNF622, ZNF652, ZNF688, ZNF70, ZNF728, ZNF750, ZNF778, ZNF860, ZNRF4, ZPBP2, ZSCAN18, ZSCAN5C, ZSWIM2, ZSWIM8, ZYG11A, ZZZ3
